Gene lists read by software from the paper's tables and supplementary files (Rummagene). Names were converted to human gene symbols, whatever the organism studied; row order is not kept.

Genes (7): ADRA1B FNDC4 GGCT NLGN1 OR4D10 PCOLCE2 TEKT1
Column: medscimonit-25-1140.nxml--Gene
Caption: Cox regression analysis identified a seven-signature mRNA expression profile predictive of overall survival (OS) (**Table 4**)  Prediction of overall survival (OS) by mRNA expression profiles using multivariate Cox regression analysisADRA1BFNDC4GGCTNLGN1OR4D10PCOLCE2TEKT1

Paper: PMC6380385
